Paper: PMC10728640
Source: Rummagene, which extracts columns of genes from supplementary tables. Genes are given as human symbols even where the study used another organism, and not in the table's order.

Column: Table_1.xlsx-supplementary_table_S5-Unnamed_0
Caption: with disulfidptosis ( Figure 4A ). First, univariate Cox regression identified 33 genes ( **Supplementary Table S5**)  List of genes screened by univariate Cox regression  Click here for additional data file
Genes (32): AFF4, ASAP2, ASH1L, ATP5F1D, AURKAIP1, CCDC85B, CCDC88B, CLDN5, CRYBG3, CYBA, FKBP2, GADD45GIP1, IL6ST, KLHL11, LIMD2, LTB, LTF, MFAP3, MZT2B, PGR, POMK, RAPH1, REX1BD, SCAND1, SHPRH, SLC7A11, SMC4, TBC1D14, USP34, USP37, ZNF770, ZNF81
